Paper: PMC9604452
Gene lists read by software from the paper's tables and supplementary files (Rummagene). Names were converted to human gene symbols, whatever the organism studied; row order is not kept.

Column: ijms-23-12393.nxml--RBPs
Caption: functional analyses using animal models and by identification of hearing loss genes in humans (**Table 1**)  RBPs in inner ear hair cell development, regeneration, and functionLIN28ALIN28BRBM24SFSWAPQKICAPRIN1SRRM3, SRRM4ESRP1MusashiIGFBP3RNPC3SMN1, GEMIN3, GEMIN5SF3B4
Genes (10): IGFBP3 LIN28B RNPC3 QKI ESRP1 CAPRIN1 RBM24 LIN28A SF3B4 SFSWAP
